Paper: PMC12123774
Source: Rummagene, which extracts columns of genes from supplementary tables. Genes are given as human symbols even where the study used another organism, and not in the table's order.

Column: 12916_2025_4142_MOESM1_ESM.docx-3-Table_S3_Genes_associated_with_LV_trabeculation_in_patients_with_HCM_with_raw_P_0_05
Genes (281): TMEM79 KCTD21 WNT9A SHISA3 OBI1 HR UAP1 ARPC1A KDM1B HPSE2 FLACC1 COX6A2 FHOD1 RIPPLY3 PTX3 CD163L1 CCNO SLC44A5 SFRP5 C1QTNF9B DRC3 CBR3 ZNF839 RNGTT C1orf216 MYO1C NEFH TONSL SPHKAP PLEKHG5 HS3ST3A1 DNALI1 CYP2R1 PAIP1 OTUB2 ZXDA BDNF CA12 ARPC4-TTLL3 ZNF628 GLB1L2 USP53 THG1L C5orf15 FRY EIF2B2 GPC6 FAP PER1 DLC1 TLCD5 FRMD4B COPB2 LRP1 ZKSCAN4 AK7 EXOC3L2 ZNF587B DTNA BAZ2A NFKBID PRICKLE2 ALPP TANC2 KRT73 SLC9D1 FAIM2 SCAMP5 SLC30A2 BICDL2 ACOT11 NBPF10 ANKRD33 STRC USP44 WDR89 AP2A2 NMRAL1 DMAC2L RADIL DYRK4 ZBTB20 CFAP299 CCER1 ACVR1 HELT MYBPHL BMF ASPHD2 SNTB1 ARHGAP32 ZC3HAV1L TPRG1L PTPRE CIAO3 SENP7 DPEP3 LIN7B CFAP47 PDE4C GSDMA BCS1L PIMREG GPATCH2L PFKFB1 EFCAB3 FAM186A FAU TCEAL7 TMED3 MCOLN3 SEC31B NHP2 FREM2 UNC13A PIPOX WEE1 NDUFA9 WDR3 PCDHB8 OR51B4 ZNF200 PRMT8 ABCB10 KLHL27 C7orf57 SMO CALHM1 P4HA3 GMCL1 MMP27 GRB7 CALML4 RPGRIP1L EMD RRP12 POLDIP2 PIWIL3 RPAP1 NTN4 IFT27 CCNI MCM2 CACNA1C PRX SEL1L3 HCCS OR10S1 POMGNT2 GLYAT ITGB3 EVL EML5 ADAM23 SLC26A8 SLC10A2 GAPDHS COQ8A DLX6 PRDM1 CDH6 MTFR1L MYO16 GPSM1 BOC ADGRG7 TAFA2 PRRC2A TMEM260 HTRA1 YLPM1 DHX57 TCHP NCF1 GINS1 LCLAT1 GSG1L DIAPH2 PMPCA MYH7 LARS1 GPR62 FAM187A FBXO24 SIGLEC15 CRISPLD1 CDKN1B RCN3 ABCC8 RBM5 KRT83 PRLHR POR PTPRS KCTD13 CD5 HELLS PPIC SLC22A25 MST1R UBA3 TRAPPC8 FAM20B TSPO2 IBTK CNTN4 BRINP1 ACO1 SPATA2L RALGAPA1 EREG PLXNC1 ABHD14A ARID4B SMC2 COL6A1 LHCGR ESCO1 NPIPB11 SGSM3 PRODH ESRRB SLC35F4 DYNC1I2 ACTRT3 TMEM225 CFAP157 VSTM4 ARHGEF12 RSL1D1 NSMCE4A ZNF438 ANKRD13D CCDC78 FAHD1 LAPTM5 GRIK4 MFAP3L SPATA4 PIGC SLC6A7 SLC1A3 NAALAD2 BRDT ZNF805 PHF20L1 FBLN5 KRTAP13-3 GMEB1 IL17D FBXO40 TIRAP ITGB4 ZNF829 PATL1 SPRED1 ANKRD29 METTL15 HARS1 RORC KCNA7 FOXO6 GATD3 GRIA1 GOLGA6L10 SFPQ ACTL10 PAK1 BGN TYK2 MRPL23 PDE4D L1TD1 PELO BRD10 ROBO3 ALDH16A1 PNMA8A XK ABCB8 PADI1
